Paper: PMC11026588
Gene lists read by software from the paper's tables and supplementary files (Rummagene). Names were converted to human gene symbols, whatever the organism studied; row order is not kept.

Column: fped-12-1385970.nxml-Table_1-Gene
Genes (8): CYP7A1 AMACR CYP27A1 CYP7B1 SLC27A5 BAAT HSD3B7 AKR1D1
